Paper: PMC11303511
Source: Rummagene, which extracts columns of genes from supplementary tables. Genes are given as human symbols even where the study used another organism, and not in the table's order.

Column: 12031_2024_2249_MOESM1_ESM.docx-0-Target_gene
Genes (14): FUS, SPR, FZD5, GLS2, TRAF6, SNN, PDPN, CYP27B1, GAPDH, COXFA4L2, GSTZ1, SLC2A1, HSPA1A, GLYATL1
